Paper: PMC9530814
Gene lists read by software from the paper's tables and supplementary files (Rummagene). Names were converted to human gene symbols, whatever the organism studied; row order is not kept.

Column: fimmu-13-949206.nxml--Gene
Caption: endogenous GAPDH mRNA expression. The primer sequences of the 6 DEMRs are listed in **Table 1**  Primer sequences for real-time PCRMETTL3RBM15BYTHDC2YTHDF1RBMXALKBH5GAPDH
Genes (7): ALKBH5, GAPDH, METTL3, RBM15B, RBMX, YTHDC2, YTHDF1

Column: DataSheet_1.docx-2-m6A_regulators; DataSheet_1.docx-4-m6A_regulators
Caption: from the enrolled subjects (JS-2049). The clinical characteristics of the subjects are listed in **Supplementary Table 1**  Click here for additional data file
Genes (6): ALKBH5, METTL3, RBM15B, RBMX, YTHDC2, YTHDF1

Column: DataSheet_1.docx-3-Name
Caption: from the enrolled subjects (JS-2049). The clinical characteristics of the subjects are listed in **Supplementary Table 1**  Click here for additional data file
Genes (10): GAPDH, IL1B, KRAS, MAP2K7, MAPK1, MAPK3, MTOR, PIK3CA, STAT1, TSC2

Column: DataSheet_1.docx-4-autophagy_genes
Caption: from the enrolled subjects (JS-2049). The clinical characteristics of the subjects are listed in **Supplementary Table 1**  Click here for additional data file
Genes (8): GAPDH, IL1B, KRAS, MAP2K7, MAPK3, MTOR, PIK3CA, TSC2
